Paper: PMC12228189
Gene lists read by software from the paper's tables and supplementary files (Rummagene). Names were converted to human gene symbols, whatever the organism studied; row order is not kept.

Column: 12931_2025_Article_3312.nxml-Table_2-Unnamed_1; 12931_2025_3312_MOESM1_ESM.docx-0-Table_E2_Natural_log_transformed_mean_and_standard_deviation_SD_of_replicated_aptamers_associated_with_percent_emphysema_1
Genes (34): ADIPOQ AGER AHSA1 AMMECR1L APOD BCL2 C20orf173 CDC42BPB CNN1 EDIL3 F9 FAM177A1 FGL2 GALNT11 GALNT16 HMGB1 HNRNPD IL1RN IQCF3 ITM2A KREMEN2 KYNU NUDT12 PLOD3 ROBO2 S100A12 S100A9 SDCBP2 SERPINB1 TENM2 TPRKB USP25 WFDC1 ZPBP
